Paper: PMC4237148
Source: Rummagene, which extracts columns of genes from supplementary tables. Genes are given as human symbols even where the study used another organism, and not in the table's order.

Column: mec0023-5179-SD1.docx-6-Linked_Genes
Caption: Number of samples used in this study by predefined population.Table S2 Demographic estimates from ∂a∂i for the MI/AT/OS analysis.Table S3 Demographic estimates from ∂a∂i for the AT/OS/AR analysis.Table S4 Model comparisons for order of population splitting for the MI, AT, OS analysis.Table S5 Model comparisons for order of population splitting for the AT, OS, AR analysis.Table S6 Probability that observed fixed differences between population pairs were significant (bold and italics).Table S7 Genes listed by putative functions based on GO terms linked to strong outlier SNPs for positive selection (genes in bold show significant over-representation compared to reference GO terms; see Table S9).Table S8 Genes listed by putative functions based on GO terms linked to SNPs associated with fixed differences among putative populations (genes in bold show significant over-representation compared to reference GO terms; see Table S9).Table S9 List of significantly enriched GO terms as compared to the proportions in the human reference genome.Fig. S1 (a) FCA of resident populations on their own using neutral markers and (b) the same for transient populations.Fig. S2 Pairwise comparisons of the allele frequency spectrum of the observed data (top row) versus the model (second row) and plots of the residuals (third and fourth rows) from ∂a∂i for the MI, AT, OS analysis.Fig. S3 Pairwise comparisons of the allele frequency spectrum of the observed data (top row) versus the model (second row) and plots of the residuals (third and fourth rows) from ∂a∂i for the AT, OS, AR analysis.Fig. S4 Individual FCA plot using the 33 SNPs that were fixed for a single allele in at least one a priori population
Genes (7): ELMOD3, GATA4, MZF1, NSMCE4A, PTPMT1, SEPTIN5, XKR6
